Source: Rummagene, which extracts columns of genes from supplementary tables. Genes are given as human symbols even where the study used another organism, and not in the table's order.

Genes (2354): TMT1A SNX25 LCT ACSS2 UCP2 MAP3K5 P2RY14 SNRNP48 TPP1 FNBP1L ABCA1 PRR5 MINDY1 CEP162 USP49 ZNF528 TBATA FAM241A CEBPB AFAP1L2 MVB12B SMURF2 MSH2 ZNF577 PLD4 PGAP6 ARMCX6 CRAT CHAC2 RNF135 C5AR1 SPINK2 CDC42BPB MMD CDH3 KIF4A MACROH2A2 F13A1 GSAP PXYLP1 COL5A1 RIMKLB ANKRD42 HLA-C TMEM71 C18orf54 ARL4A ZNF724 NEURL1B TNFRSF13C FCGR2A ARRDC2 ZNF738 DUSP1 ADAM22 PKN1 CLSPN NCAM1 ZNF831 H2AC19 DDR1 EFHC2 IFI44 DPYSL2 IQSEC1 PRPF40B B3GNT5 SPIN1 DSC2 TLN1 IQGAP3 TMEM260 LDLRAP1 GNAI2 PPAT CD14 PDXK COL5A2 DOCK1 PAM SYTL2 SLC2A1 SMYD3 CENPA AMOTL1 TTC38 CDC42EP3 DCAF13 ZEB1 CHPT1 MYO1E C16orf54 NFKBIZ NEDD4 CHGB PKP4 ERN1 SHKBP1 DSG2 ANXA5 CAPRIN2 PADI2 GLB1 ABHD15 PKIA HIVEP3 MEF2C CDK14 JUND LUC7L GLTP ARMCX1 TRPV2 ZNF704 SLCO3A1 EFHD2 TRMU SLCO5A1 NPL VSIR PTGS1 WAS VAMP5 FCGR3A SOCS2 NAPEPLD TKFC NIBAN3 RACGAP1 SCD ACVR2A BACC1 SMO TTC16 CD74 REXO5 ARPC4 KIAA0040 ZBED5 CD160 CRISPLD2 NAALADL1 HK2 AREG MAN2B1 SLCO4C1 SRGN WBP2 SELENOK NAAA COL1A2 ZFP28 FCRL1 ARID3A ITGB2 MNDA SULT1A1 ARHGAP11B FEM1A MEAK7 TYMP GHDC MYH9 ADCY9 IFT25 HAVCR2 HPF1 ZFP69B SH2D1B WASF1 H1-5 IRF8 GZMK NOCT CMKLR1 P2RX1 WDHD1 FITM2 ARHGEF11 DSEL IKZF4 ZNF414 FCER2 SFXN2 STING1 ACOT13 TUBA4A RFC4 KLF8 LSP1 PRKCA POFUT4 RHOBTB2 CPAP GSDMB RNPEP GIPC3 GXYLT2 AGAP4 ATP1A1 ZNF69 ZMAT1 RABL2A TCP11L2 ATP6V0D1 TROAP PPP3CC CFAP44 GPR68 ENC1 ARGLU1 RNASE6 CRTAP FTH1 FERMT3 DENND4B DDIT4 CX3CR1 HBG2 THBS1 RASSF2 MSI2 AKAP5 SIPA1L2 SIPA1 AASS STK38L SDK1 HSPB1 LIMS2 CPNE5 SHF RAPGEF5 TENM1 LILRB1 COL3A1 ARL10 ATF3 FES KDM5B TLR6 IRAK3 ANKRD50 CD40 ZNF117 RBM47 FAM107A DDX60 CAPNS1 SSNA1 ZMYND19 CTSH CEBPA CIITA RASGRP3 FABP5 CSRNP2 APOBEC3F NUCB1 SPDL1 CBX2 CCRL2 ZNF585A MT-CO1 SOD2 ZNF681 CFP PFN2 ZNF660 CENPV XKR8 ERMN NCF1 LRRC4 CD300E ZNF181 APH1A RPLP1 NCEH1 FGFBP2 B3GNT7 RAB29 KIT NFKBIA DRC2 DYSF ERCC6L H2BC14 HOMER1 OLFM2 NUDT11 AGBL3 BUB1B DNTT RELL2 FAM174B CTNNA1 NFIL3 SNTB1 FBXO6 CCPG1 MYLIP TENT5A FGL2 ZYX NFIA TSC22D4 MNS1 ERG H2AC13 FAM161A OSBPL10 PLBD2 RHOB SUSD1 HYLS1 GRK6 SETBP1 FXYD2 CDH1 TCL1A VPS18 NEIL3 MYADM LPAR5 EFCAB7 DUSP3 GNG12 MYO5C IFI44L DTHD1 NEK2 HMOX1 STOX1 NTRK3 POU2AF1 RHBDF2 RAB11FIP1 DPY19L2 POLE4 RHOG NKTR VAMP3 ZNF487 AHI1 SDF2L1 GOLGA8A DBF4B BBS10 CCDC136 PTP4A3 GPC3 C1orf162 MAP7 SLC7A7 KLHL23 CYRIA RGS18 SCO2 ZDHHC15 PELI3 FBLN5 SPATS2L SELL GNB2 ITGA2B CD79A IMPDH1 NCF2 LATS2 MELK ELAPOR1 CFH CD55 COQ10B STON2 KLRG1 FGD2 CENPF RPGRIP1L CNR2 DUSP5 CEP19 MAP6D1 RAB5IF SCN3A TSPAN33 CD226 S100A9 CD244 SSH1 THEMIS2 ZMYM2 KLF6 CDCA2 OBI1 TMCO4 RAP2B BORA PPP1R3E MATCAP1 GUCD1 CD79B PRTFDC1 NAGA S100A12 RNF150 RGPD1 DCBLD2 CISD3 PRR5L HLA-E MYCL CTSS LGALS1 SS18L1 CTSW ZC3H12B PBXIP1 FCER1G ARMCX2 ZNF260 RPRD1A TANGO2 RAB5C TMEM120B CCDC80 SYVN1 CD300A DTD1 CST7 ZFP36 PLOD3 SQOR TOM1 XBP1 H3C1 CIT SLAMF6 CEMIP2 SUN2 CD163 CPNE2 SLC61A1 UGT3A2 PSAP FZD3 SRGAP3 COX5A AKAP19 SERPINA1 PALD1 PRF1 CCR8 ZNF846 DEPTOR TMEM62 MAP3K11 RP2 INTU DPPA4 ALDH7A1 GTSE1 PPP1R15B TPCN2 TXLNB NCALD NPIPB5 CHST7 FNDC3B SLC10A3 GAA SLC2A6 RAB3D LDAF1 MAN1C1 CAMK1 GNG7 SNX8 HLA-DMB PLEKHG3 CCDC144A XCL1 NEURL1 KCNQ5 JOSD2 PTPN12 SLC26A11 DMXL2 JTB SLC2A3 ITGAX MPST INTS6L LRRK1 SIGLEC10 ANKRD36C NEMP1 PPM1H ZNF492 TXNRD3 CD86 YIF1B ZNF514 GCNT4 ENDOD1 CCNB1 CD4 BLNK TNFRSF21 GSTM2 IRF1 ADRB2 SNX2 ORC6 SLC6A6 ATF5 KIF2C SEC14L1 TPST1 LDLR VIPR1 AHNAK DENND3 NFAM1 KBTBD8 SPRED2 SNN RASA3 BCL11A TKTL1 TASL FAIM IFT56 EPB41L3 SMOX TSPAN13 DENND5B AJUBA KCNK6 CYP1B1 SSBP2 FXYD5 WDR81 ENPP2 EPDR1 PRMT2IP RBMS3 MIF4GD BID NFYB BCL9 IFFO2 TRIM13 ETV5 HEXB SEL1L3 SERTAD3 DGKQ BRCA2 C12orf42 SNCA LIN9 KIF24 TGFB3 RPS16 VOPP1 H4C8 CTSA PGAM1 SPTA1 JUN RASSF4 RAVER2 RAD54B CALD1 HEMK2 CD2 FRA10AC1 ZNF394 ZNF581 MCM10 ARHGAP11A MLLT11 SIDT2 MAP2K3 SCAMP2 FBLN7 LPGAT1 SLC4A10 OSM ITGB1 EMC9 PYCARD CCL5 HS1BP3 GALNT7 NME7 C11orf24 BCAT1 CASS4 TNFRSF9 ASNS PTPRF TGFBR3 ZC3H8 ITGAM PRR7 ITGA9 ADA SAMHD1 CERS4 R3HDM4 CHEK1 BHLHE40 C5orf34 MYOM2 MAFB TNS3 HHAT PALLD COL6A2 COMMD5 MRPL10 WDR27 TUBB1 FCGRT TENT5C CEP290 IQGAP2 SORL1 CRISPLD1 ECI2 CD302 FOS RPS6KA1 MEFV NIBAN2 HNRNPA1L2 PLXNC1 TBC1D8B VPS51 PLEKHA5 CCNE2 GPSM2 NQO2 DPEP2 GINS3 LRRN1 MAOB FSTL1 AKIRIN2 VPS37B MS4A1 CEP170 RAG1 TGDS MSANTD2 PRMT3 ZNF253 FHOD1 ARL17A LMO7 PABPC1L MZB1 AFG1L SLC12A9 MTPN SLC35C1 ALDOA BRCA1 AQP9 ROBO1 CAMSAP2 ADGRG5 ZBED2 TIGD7 TPK1 ANAPC7 UBTD2 GP5 ZNF155 HLA-DQB1 PYHIN1 ZNF687 ADGRE1 TMSB15B GM2A DNASE2 DNASE1 GMIP FURIN ELMOD2 ADAM28 PAICS OAZ1 SQLE VCAM1 PLBD1 ZFP14 ZBTB7B SLC18A2 NHSL2 EOMES MT-ND6 TEDC1 PCBP4 NDC80 RELB FCMR IFT172 LGALS3 RILPL2 NKG7 GFOD1 CD1B SEMA4B DNAJC30 AHR FBN1 PRL ZNF682 PGGHG MVK ALPK1 GPR160 SLC5A6 POGLUT2 TLR1 MAFF UMODL1 ILRUN SKAP2 BRIP1 COL24A1 UTP3 TCEAL4 IL11RA BCL3 PLAC8 KANK1 METTL25B SH3BP2 CACHD1 MED16 LIPA PON2 LRRC2 ZNF850 GPAT3 HIC1 CYB561 CYBB NUSAP1 HERPUD1 POLQ DAZAP2 CBX1 HDAC9 SLAMF7 E2F7 PPP1R16A PEG10 ALDH5A1 SRR GPR183 GGT7 FGR SYNE2 GINS2 ZNF443 MICAL3 CDC42SE1 MMP24OS ARHGAP1 ADAT2 EDEM2 UPP1 PXN RASSF3 AR LYSMD1 ZNF616 LEO1 MATK NPC2 B4GALT5 CTSV OBSCN NAMPT DUSP6 UHRF1 DIP2C TPX2 LST1 VEZT S100A6 MPEG1 WWC2 AGTRAP SLC35D2 TNFAIP3 RAP1GAP2 MEST IER3 ZNF28 ARSB VIM ZFHX3 ZNF445 EPHX2 ZGRF1 TTLL3 TMPPE HBB MRNIP CD180 SYNGR2 TRIP6 CRY2 PDSS1 BLVRB CHTF18 LPCAT2 SETD1B SATB1 MUL1 ZNF626 PNPLA6 NEIL1 FHL3 MCL1 KLRC1 PACS1 F5 PHACTR1 HSPA1B NKD2 HNRNPLL CD1A ECSIT CCDC34 SLC43A2 PTTG1 CORO7 GCNT2 ZNF524 PEX16 ORAI1 DUS2 MKRN1 KIF18A TSC22D3 UNC93B1 SLC16A3 DACH1 HMMR LTBP1 NLGN4X MSRB1 COL17A1 USP51 ZC3H12A CDK6 CD40LG TTK C1QTNF3 ZNF66 C3 TLN2 CAVIN2 ARHGAP33 STOM IFT88 AP5B1 NUDT16 CACNA2D2 SLC4A4 MYO7B PHC1 KIF11 PRNP ERBB2 PRKX ASL OTUD1 TGFB1 ILDR2 ZNF335 LYZ UGP2 OCRL ARHGEF7 TRPM2 CCND1 ACTL6A PLEKHA2 S100A8 ANXA4 CCL3 STRBP MED12L NR4A2 ZC4H2 CCR9 EFNA1 B4GALT1 SKP2 ADISSP PLD3 CYTH3 PPP1R15A ZNF692 RGPD3 TBXAS1 PTAFR DNASE1L1 H2BC13 VWDE FAM43A MAP1A PKIG ITGA1 USP28 KNL1 CIP2A CASP1 FAM110A ID3 CCDC146 ESCO2 FRMD6 BLVRA ABCA5 IFNGR2 APOBEC3G BICD1 NCF4 NAA25 MTUS1 ARHGAP18 IDO1 ASPHD2 HSF2 TMEM41B MAP1S DTWD1 MFNG CCL4 IMMP1L ZBTB16 TRO PHKA1 SPEG NUF2 KCTD1 SLC66A3 FMNL1 PSMB10 NOSIP TICRR APAF1 RNF144B ZNF462 CTBP2 ADGRE5 IFITM2 KLF11 ARAP1 PRXL2A CENPW MS4A3 LILRB2 GZMB SCML2 GAL3ST4 OIP5 CEP41 ACTN4 MTNAP1 AP1B1 CXCR3 TMEM160 CEP63 NIBAN1 POLL HSDL1 ACSL1 TMEM127 TET1 TMEM184B INPP5D KRABD5 SELP ABHD4 ANKRD26 PPP2R3B SHTN1 GOLGA8B SLC16A6 TIPARP CCNY CYB561A3 ARHGAP31 IFTAP GDPD1 CEP70 NAGPA SNX16 MVP MAP3K3 CHP1 ANK1 PTPN18 AGAP6 PTPRJ JHY GZMA SPTLC3 ZFP36L2 CEP57L1 CHCHD10 CD99 PTGDR HSF1 ZNF347 TLE5 SWAP70 PDGFD TMEM200A SMCR8 PEX3 PARD3 ITGAL SPNS3 GPRASP1 CA5B CPEB3 PIM3 MME RGS2 THNSL1 CYBA RALB H2BC18 ANKRD31 NOTCH2 UBALD2 HBEGF PTGS2 SUGP2 CYP2U1 PRAM1 SGCB SCPEP1 ENOSF1 SLC7A3 ITGAE NDNF GASK1B NCR3LG1 MTURN TCEAL9 TSPAN32 PSIP1 SH3BGRL2 PPP1R9B HYI PCGF3 MTA3 ELFN2 IRF6 PFKFB3 RNF26 HIBCH IKZF2 KLF4 ZNF85 RFC3 PDE7A PLS1 TXNIP TCEA3 CDC14A MARCKS LYN SHQ1 ADGRA3 NUDT12 IGFBP5 ANKRD55 FLT3 TSPAN18 ZNF234 SMAD7 DEDD2 SLC4A8 SORBS3 ZBTB38 HCST COL6A1 CD48 H4C3 SLC66A2 FAM193B HVCN1 PRDM1 ZNF793 PLCG2 CSK DNAJB5 FGD4 PLPP3 SLC1A5 RSAD2 HPS6 WDR12 BDH2 HLA-DRA TMEM176B TADA2B LRRC1 HLA-DQA2 ARHGDIA DSP CNN3 C11orf21 PCED1B ARL8A SECTM1 KLRF1 NUP43 WHAMM HYKK S100A11 SOCS3 TGFBI FCAR FCRL3 BLOC1S3 SLC40A1 RORC SMIM24 PTK7 JADE3 PDCD1 KCNE3 ZNF43 CUBN SLC24A4 GABARAPL1 CDCA3 PLXDC2 DGKH SLC11A1 MYH3 ANO9 MDK DEPDC1 ATAT1 RGS19 PPP2R2B CD36 TP53INP2 GCA HJURP CD1E PLXDC1 LGALS9 SH3BP5 NINL GLIPR1 NCAPG FRMD8 SIPA1L3 ZNF713 NFKBIE CACNB3 NDN KIF26B STAB1 PLTP SLC35F6 UCK2 INPP5K TRIB1 STMN1 IFT80 NFKBID ELOVL1 MIX23 TYMS STX7 WARS1 TBC1D2 SLC29A1 DIAPH3 NOG ELL2 GPA33 CCL19 LRRC25 POLI HBA1 THUMPD2 PHF14 IFT74 SULF2 BLM ZNF711 HEBP1 SHISAL2A NAB2 GPR146 PRELID1 VASH1 CDCA7 EPB41L2 BCKDK EXO1 ZNF235 EHD3 IER5 RIMS3 KIAA0930 CD3D ADAM15 GNLY NPHP3 NFATC2 F2R SPRY1 HLA-DOA PDE6G B4GALT6 MS4A6A PANK1 C10orf88 ZNF84 ZNF229 TNFSF13B C3orf52 TSPAN2 AMN1 KCTD12 CDK1 H2AC14 QPRT TTC24 SYNE3 HOPX ICAM1 CTSZ IL2RB ATP1A3 BAHCC1 ARHGEF12 SPOPL BACH1 CGAS TIA1 WIPI1 ATOSB ECE1 LRP6 CLEC2D STARD9 TBC1D9 MXI1 SV2A TUG1 IL12RB1 TBX21 STK32C AGRN LTBR TNFRSF10B DBN1 KCNMB4 CHRNA5 SQSTM1 RPLP2 CCDC138 MYLK CDC42 GATA2 ZNF219 CD72 CMC1 CR1 RBKS GPATCH3 SLC43A1 SLC46A1 PIM2 PDE5A SLC31A2 ACCS PTPN14 HMGB1 TNFAIP2 LCP2 RAB11FIP5 PTPRE CTTN DHRS3 KIF14 ARL3 FANCI L3HYPDH CDKN3 NPC1 NRROS CLMN SLC15A4 KIFC2 UBAP1L U2AF1L4 PYGL CFAP418 H2BC3 VEGFA MLST8 DYRK1B ITGB7 ZNF48 CHAMP1 PRKAR2A CHRNA3 ZC3H12D KLRB1 TASP1 FAM53B NR1D2 CETN3 PPIF DUSP19 MBOAT2 H3C12 ALDH16A1 DNMT3B PPM1F CSF3R PTPN1 PLCL1 SSTR3 NINJ1 MT2A ANPEP TMEM203 ZSCAN30 ANLN GPR171 BTBD19 CSRNP1 RHOQ TNNT3 TFEB GLMN SERPINB6 TRAK1 SLC3A2 ENAH CLDN12 GPR137 LY86 SLC25A1 SUSD6 VCL FUOM DDIT3 LAMP1 CD109 BASP1 DAPP1 G0S2 MORN3 BBC3 BLK ABCD3 QPCT CD83 TNFSF10 PHGDH PGAP1 CXCR4 RASSF1 DOK2 PLS3 PRSS23 MADD MX1 ZFP62 ATP10A CEP85L RAB9A BIN2 TIMP1 CHRDL1 ITGB3 MYO7A LAMP3 ACSL6 HARBI1 MPHOSPH10 SCAMP4 CCDC14 KCNK5 QSOX1 ZNF726 MICU3 FUCA2 LGALS2 SDHAF4 HHIP CDH2 ST14 PARP2 ZNF558 CLC FCRLA TMEM154 COLGALT1 GIMAP8 ELL CFLAR MYO1G AGPAT2 ZBP1 NFKB2 S100A4 SLC8A1 PGLS SMIM14 DUSP10 DLG5 PLCB4 EMILIN2 SPAG16 LAMB1 NEK6 CACNA2D4 GZMH OSER1 ERI2 LMO2 PAXBP1 CCDC122 TRAIP SAMD3 MYOF EPHB6 RBM38 TMED1 PPFIBP1 ZDHHC12 ARMH1 ZRANB2 TFE3 HPCAL4 ZBTB41 NEGR1 PHEX GRN EPAS1 CLP1 ZNF404 LITAF CCDC85B VCAN IRAK2 RPS6KA4 FN1 EGR3 ZNF135 VASP SMC2 CTDSP1 PLEK NBPF19 GRK5 TREM1 THBD JOSD1 DAPK2 ZNF93 MEX3B CLEC4A FCRL6 G6PD IL6R SKI MFSD1 PARVB COQ3 MS4A7 ECI1 MRTFB PLEC ASIC1 CA8 PLEKHO2 EHD1 PDE4B SPIB FAM221A ADPRH C17orf75 SLIT3 KANSL1L VNN2 C8orf88 CD37 TMEM237 LIFR PTPRS ZNF382 IFT81 TPRKB COBLL1 CAPN1 OCLN CTLA4 SGK1 IRS2 ZNF182 HLTF MAGOHB PSTPIP2 LGALSL KIAA2013 CD52 ABCC9 C8orf76 NR1D1 MFAP3L CENPI YBX3 CALHM6 RGPD8 LFNG FCER1A HPGDS PLCH1 SHANK1 GPNMB RASSF8 SELENOP S1PR5 CORO1C ZDHHC7 RAB31 PPP1CA ARPC1B OSBPL1A NRBP2 MED25 ORAI2 EPOP CYB561D2 LRP5 S100A14 IRF2BP2 TMEM272 SUV39H2 MYO1F PEX5L TOX ATP6V0B AGPAT3 IRF2BPL CXCR5 KRT8 CD300LF FCRL5 AMT LAMTOR4 LYL1 PRSS16 DST FAM120C WDR35 IL18R1 PIGH ADGRG6 LY6E NREP GINS1 GNG11 OGDH TCIRG1 SLC75A1 RUNX3 IER2 LIMK1 CARD6 RNH1 TUBB6 MKNK2 DSE TEX9 SLC52A2 HAGHL SPSB1 KIF23 ASAH1 ATAD5 DLGAP5 CDKN1A CCR2 GIMAP4 CCNB2 ZNF559 PCDH10 ATL2 MTSS1 GRINA MYB RHPN1 PADI4 GOLGA7B CAST BTG1 ZNF628 HBA2 JAKMIP1 EVI5 HMGB3 STK33 CRIP1 WBP4 ITM2C SYK RNF130 PLK4 SMAD1 ACBD7 ABI2 PPBP DOK1 DSCC1 AMFR CD34 ZNF519 EPPK1 P2RY10 PHLDB2 LRRCC1 ANXA2 ARSD KSR1 CALN1 MAP3K7CL STK10 LRRK2 COL1A1 RIN3 PTCRA NKD1 CLDN1 ARF1 PLAUR WDR49 METRNL CKAP2 SPATA20 CYFIP1 STAT1 SH2B3 CIBAR1 ADAMTS17 SEC31B AK5 SEMA4A ITPK1 EXTL2 IFIT1 SCN9A STAP1 PNMA8A FOSL2 ZNF668 IL4R ZNF300 HSPA1A AXIN2 RAB23 TAL1 CSF2RA ZNF730 PRKCD C19orf38 DROSHA MOB3A MGAT4B PTPRD SAV1 GADD45B SPATA2L LASP1NB BTK TAPBP RFX1 PAQR7 CD22 NLRP3 PLXNB1 ATAD2 MMRN1 TIRAP NUAK2 PGD PPIL3 ZNF790 ZNF248 ITPRIP KLHL21 DGKA ZWINT LZTFL1 PFKL MAPKAPK2 APOLD1 SPATC1L ZNF594 TIGIT PRXL2C NR1H2 SALL2 ARHGEF40 MTCL1 GPRASP3 ADGRG1 SORT1 STAG3 EZR LSM10 HLA-DPA1 LAMA2 SPC25 SGO2 FPR1 UNC119 DDX17 FLT1 CDKN2C MYEF2 HELZ2 AFF2 VSIG1 SIRPG H3C3 TLE1 FSIP2 CDC7 ST6GALNAC1 NUDT18 HLA-DMA POU2F2 SCML1 HACD1 LAT2 WDFY4 GPRASP2 LYSMD4 IFITM3 USP44 RXRA ZDHHC13 GPX1 HOOK1 RPL39L NOS3 GNS LPCAT4 ASAH2B EBF1 ABCG1 ZNF596 PRC1 AGAP3 COTL1 GNG4 SKA3 CSTF3 GPR132 GALNT3 CPPED1 XRCC2 STXBP4 TMED9 HLA-DRB1 ARF6 ITPRIPL2 SNX18 PLK3 CD200 PLXNA4 PTPRO POLE SPECC1 SIRPA PXMP2 PLP2 CORO1B TNIP3 WWP2 APLP2 PAQR3 DSC1 FAAH CD63 ZNF589 CEP112 TTYH2 ARHGAP32 RHOC DNAAF9 DYRK3 IFNGR1 FRMD4A SERTAD1 TAGAP MT-CO3 FAM171B B3GALT4 EMP3 SMARCA1 SPARC KLF9 C1orf21 TMEM120A YRDC NDFIP2 TMEM273 DUSP2 ZNF415 HPSE PGBD1 JAKMIP2 BIVM MND1 KIF20A CENPE PM20D2 TOX2 SPI1 CIDEB SPEF2 PPP1R1C SUOX LDLRAD4 CASP3 ARRB2 HLA-DOB CRYBG3 GEMIN7 APOBR GCNA ZNF708 ZFPM1 CPQ PNISR SP140 FTL IGLL1 TSHR CDKN2D PHLDA1 ARMCX5 ZNF678 SLC27A3 TSHZ2 EFHC1 CLU SH3BGRL3 HELLS SSBP4 PLXNB2 ZNG1E SELPLG EPHA4 NME1 SCAND1 CARF ZNF789 LAMTOR1 TFDP2 AKAP12 CLEC7A MYL6B TPST2 NACC2 RHOU CRIP2 BRI3 ZNF83 DACT1 VIPR2 PBK MAP3K1 LILRA2 SPON2 DCTN6 TOP2A DEPDC1B AK6 SGO1 TKT RABGGTA CD24 DNA2 LIMS1 EGLN3 COL4A1 LILRA5 YPEL5 TICAM1 CAPN2 SOX4 NCK2 CTHRC1 MRC2 KBTBD3 ZNF331 C1S CCL25 DCN MLC1 NBPF20 MPZL2 SRC WNT5A APOO LRFN4 CENPU GPSM1 HLA-A PREX1 CALML3 ALOX5 GGH SPRYD3 NEBL CEP43 CHST15 MEI1 GPHRB TLR2 NIPAL2 HDAC2 MAP3K8 RCSD1 KLF2 IRF5 FAT1 ZNF408 IGSF6 IL18RAP P2RY8 TMEM64 AP2A1 GLIPR2 TESC KRT19 BTBD8 GPR108 RAB27B RGPD2 TLR10 CFD MIDN PCLAF SHISA9 ATG2A OGFRL1 ATP6V1F CXCL12 H4C4 PIN4 NCR1 PABPC4L KIAA1671 ANKRD36 AGAP1 SLC44A2 FCN1 LRP10 RARA TSPO LPCAT1 TTC22 TAGLN2 KIF15 GSN OGT CREG1 ALG6 MTHFD2 MCOLN2 STK40 NDUFAF6 ASPM GPC2 PRKCE ELOVL4 CPNE7 AURKA HIP1 DCAF8 PCBP3 S100A10 HSPA5 PTGIR ILK CARD19 PAX5 C7 ALDH2 AP1S2 EHD4 AURKB CTSD SPATA2 KCTD10 MMS22L SGSH RAB9B ANXA1 SLC7A5 USP54 MAT2A APMAP PERP RAB3GAP1 NBEA CRYL1 DNAH14 CSAD ATP8B4 BAG3 MSN IMPA2 MXD3 MAPK3 SNRPF RGS12 LAYN NFKBIB ALG10B HLA-DPB1 TRMT5 KRT5 MICAL2 PIEZO1 CLIC1 EAF1 CIB2 EXTL3 PARPBP NFE2 CLIC3 BANK1 NPIPA1 GOLGA6L9 AEBP1 TOR4A CD58 ZNF491 FXN CPA3 TRMT13 NCR3 KLRD1 GAPT TYROBP ZNF605 PIK3IP1 KIF3A KIF13A RAB11FIP4 ZNRF1 RRP12 HOXA10 CALHM2 RIPOR1 INF2 PDZD4 DAB2 PTGER2 ACVR2B FSCN1 CLIP2 MCOLN1 TMEM140 MYD88 STX11 NAALADL2 DAB2IP TLNRD1 ZKSCAN7 JAZF1 N4BP2 STIL BCL7B PDE9A PTBP2 GBP4 PHACTR2 CST3 HK3 SERPINE1 ZNF185 PRPS2 ENTPD1 CSTA DYNC2LI1 ZNF516 IL13RA1 LPAR6 LXN RAB15 TAMALIN SBNO2 ANKZF1 MMACHC RNF126 CSF1R SCAI NOP53 RNPEPL1 RIPOR2 RNASET2 UBE2T ZNF224 TMCC3 HECTD2 AK9 MID1IP1 MICB EHHADH PUDP MBP PDE7B PER1 CTSB SAT1 LZTS1 LRRC28 NDST3 BUB1 PKP1 ZSCAN2 HCK CEBPD TFEC CDON VASH2 CTSF CPXM1 TBC1D25 TUSC3 GPR18 CCDC15 CDC25B DIPK2A CDC14B KCTD3 NR2C1 FZD6 GYG1 NYNRIN KLF16 BCL10 RELT CXCL8 CD151 SAMD10 FLOT2 ARMCX3 ADAMTS10 SLC15A3 SYNPO2 CCDC171 HLA-B DEF8 KNSTRN SLC38A10 COL6A3 C3AR1 HEG1 CYSLTR1 ADGRB2 RNF19B CXADR VAV2 RBFOX2 PDIK1L PWWP2B PLOD1 NBPF8 PRKAR2B STXBP2 TGIF1 ZEB2 CNPPD1 PSMB11 CHI3L2 MREG SARDH TPM2 ZNF436 CD1D ARMCX4 ARPP21 EVI2B MYO1B DNAH6 TMEM263 LUC7L3 ZNF100 ZNF618 GAS7 TNC RAG2 WDFY3 TLR8 CHMP6 CLGN GUCY1A1 SERPINH1 ZXDA SPON1 ADAM9 MFAP4 ENGASE PEA15 JMJD6 ZNF710 THOC1 S100B CCR1 C1orf198 CDK5RAP3 PLEKHG1 USP35 TNFRSF1B ESPL1 NBEAL2 TCAF1 ARHGAP25 PTGFRN ZNF397 RAD51AP1 ABR RASSF6 NRGN BST1 AGER TPRG1 IL1B TRIM2 CEP128 CSF2RB PIK3AP1 RIPK2 SLC11A2 LHFPL2 HLA-F S1PR4 ZNF610 QTGAL FOSB TBK1 TUT1 ZNF429 R3HDM1 SPTBN2 LGMN ALDH1A1 KLF3 MYH10 SESN2 GCSH TMBIM1 CKAP4 BCL2A1 C1RL KLF10 CARD16 ENO2 GBP5 TLR4 KYNU APOBEC3C CHST12 RAB32 RALGPS2 ITGB3BP KCTD9 ADAM19 ADAM8 CASP6 LTA4H MCTP2 PIM1 LRP1 EZH2 NADK FAM117A CLEC12A ZNF470 YDJC IL10RA ZNF439 NUCB2 ZNF358 MYBL1 RAD54L B9D2 ARL4C LMNA MIS18A NDST1 NBPF11 C1QTNF6 SEC61A2 PILRA ZNF574 CD93 HHEX CDC45 JUNB SMC4 FLNA PI4K2A H4C13 DNAJB4 ZNF254 KIF7 TANC1 PTPN13 SIRT2 CNN2 MEGF9 NOTCH3 KIAA0513 ATP5PF DNM3 PF4 ITGA5 UBE2C RNF157 CPVL
Column: 12864_2020_6755_MOESM2_ESM.xlsx-S6_CD8_TIvsBI-Supplementary_Table_S6
Caption: peripheral blood CD4+ and CD8+ T cells from adults were pooled from five individuals (**2**)  Additional File 2. Supplementary Tables

Genes (2045): CTSL NRAS ADRB2 ARL15 DUSP6 SLC7A3 SCD SECTM1 CBX2 LAYN GZMK NCAPH PSPH RAB29 JADE3 LTA C8orf88 CRISPLD1 SLC2A1 KIF11 CREB3L2 CR1 JAK2 TADA2B C16orf54 RGS12 RAB11FIP1 APMAP METRNL ANAPC15 SNRPD1 NCK2 ADISSP IGLL1 NFATC2 LILRA2 DRC2 CD3G TSPAN3 PAQR4 SCN9A TBX21 AQP3 IRF2BPL NLRP3 PIK3R1 LAT2 SMARCE1 PM20D2 IGFBP5 FMNL2 PARPBP SKA3 PKP1 TENT5A CALHM2 CHRDL1 ZNF219 SIGIRR ZNF891 MDK RGS10 RFC4 CGAS TMEM184B CHGB PGAP6 PLAC8 BCL6 RPS24 STRBP GLA NEO1 AGFG2 P2RY8 SLC29A1 MFAP1 IRF4 SYNPO2 ITGA2B G6PD NOD1 IFT74 GLIPR1 ATXN1 KRT8 ARHGAP10 ZUP1 RAD54L SYT11 PLEK ORAI1 ZNF600 RUNX3 NCALD VDAC1 ZNF704 WNT5A LAMC1 NABP1 SPINK2 LSM5 MAFB NCOA7 RASSF4 FABP5 EFHC2 CCNA2 PTPRE SYTL1 MPZL2 LRP6 IFFO2 ARHGEF12 CFP PDE5A SUSD6 KIF15 TNIP3 CCDC80 ATP5MK H2AC11 ANKH CDC6 ICAM1 ZNF614 H2AC19 LGALS3 HHIP SF3B6 NCOR2 FURIN AEBP1 HSDL2 PSMA6 DHFR CMKLR1 TOP1MT FSTL1 CCPG1 SPTBN2 SLC18A2 TCEAL9 APOBEC3C SKIL SEC24C ITGA9 ZNF714 CDK2 CNTLN KLRD1 NUF2 PTPRF PBK DNTT BIN2 ABCD3 PPP1R13B KANSL1L ANKRD42 RECQL4 DLG5 MEAK7 C3AR1 SAMD12 NEIL3 ABHD2 CEP128 WDFY3 HMMR NKG7 RAP1GAP2 TCF12 MPZL1 MRPL35 DNAH14 HSPD1 PRKAR1B ELL MT-CO1 TFEB ARHGEF3 CD160 CEP152 MEFV CEP57 KSR1 CAVIN2 SKA2 SPSB1 CDCA2 CDH3 ARK2C CCR2 SLCO5A1 F2R SLC10A3 GALNT10 KCNK5 CEMIP2 MEGF9 FES PWWP2B MXD1 KIF1B SERPINF1 OGDH MSH2 RCAN1 ZNF260 HPCAL4 NEDD4 UBQLN2 ARMH1 TRIM13 PPP2R3B SH3BGRL3 ESCO2 CEP55 S1PR4 RAB3GAP1 RASSF6 AHNAK IRAK3 KCNK6 MEST SMARCA1 PIP4K2C CEBPA PPIL3 MACO1 NR1D1 ZCRB1 ALOX5 CD300A DACT1 FGD2 EOGT CLEC12A IDH2 BDH2 INPP4B NIBAN1 NME7 RING1 PFDN6 UGT3A2 ZNF134 GPAT3 FCN1 TMBIM1 CAPG TPST2 F13A1 SLC27A3 H2BC15 CTDNEP1 NPM1 MEX3B MINK1 C8orf82 IRF1 IL12RB1 IFI6 H1-1 ZNF724 BET1L C21orf58 TMEM181 MNS1 LRATD2 EVA1C LGALSL IFTAP MAN1C1 FRMD4A CCNG2 COL3A1 MAML3 C3 HELLS CDK1 TIAM1 AFF3 PSMA4 ELOVL1 MATK RASSF3 TIMP2 GINS3 UBTD2 DDAH2 RETREG1 ZWINT BKGD DNA2 CAPN2 FNDC3B MYO1G TRIM24 IGFBP2 FBXO36 ANKMY1 SVBP PTGER2 SLC44A1 LIG4 FLOT2 REEP5 CMPK2 SEC31B POM121 SRCAP DNMT3A ABR KCTD3 CC2D1A IL10RA HPGDS PLK2 TAGLN2 SYNGR2 TSPAN2 ZFP28 KDM5B PLK4 HSPA1B PLXNB1 DNMT3B CENPE ZBTB18 RAVER1 IFI44L POLL NEBL H3C11 ZNF821 CD9 CYB561D2 SARDH HMGN1 CAST FEN1 NUDT11 CCNB2 HMGN2 C1S ASPM SPTLC3 PACS1 ABHD15 SERPINA1 DIAPH1 GPNMB PLXND1 NPL CFDP1 CENPF PSTPIP2 SORBS3 DYRK3 MKI67 LLGL1 CD200 FOSL2 STIL H2AC4 IL1B NUCKS1 ZNF273 TMC6 ADA GOLGA8N LPAR5 PSIP1 TMCC3 LATS2 LEF1 SLC16A3 CR2 ITGAE RBM47 HNRNPAB APP YDJC TANC1 HMGB3 OPN3 TFPI FAM107A CD1B SSBP2 RHOC MKNK1 LRIG1 PCED1B MNT IRS1 RIPOR2 BEX3 CAMTA2 CEP63 KLF11 SPINT2 KIF14 GPR68 UGP2 MARCKS H2AC7 EML5 BCL11A EZH2 RNF149 TYMP LGMN DMC1 CHI3L2 RAB9B RPS6KA1 SYDE2 ACVR2A PTMA COL1A1 CBX5 TXK STK17B SMAD3 ZNF254 ATAD5 LYZ HES1 SCML2 PAICS FCRL3 MOB3A FN1 SPAG16 CIBAR1 KIF5C APOBR TUBB1 SH3BP2 IL32 SKI DCBLD2 CASS4 ZEB1 TGFBR3 SYNM SSTR3 FCGR2A PTPN4 MS4A6A BEND4 ARSD CBX8 ST13 GLYCTK IFT81 PLOD1 SYTL3 USP35 LAMB1 LPCAT1 RNF19B ALG10B SKA1 DENND3 EPB41L2 RNF150 PRR5 ILRUN CXADR PRKCA KLF3 SSBP4 TTYH2 ABCG1 RPS6KA5 DUSP4 SULF2 NOTCH3 MSL3 MXRA7 SGSH TOX2 XBP1 HLA-DMB OSM BCL9 CHMP7 ZNF619 GBP5 MYBL2 EPM2A RNF157 RNF135 MAP1A IDO1 E2F5 CFD UTP14A CCDC34 NOTCH2 ANKRD26 CD302 NR4A1 EGR3 CD34 BAZ2A TTC24 PEPD MAD2L1 IFT46 CTSH FBLN7 GPRIN3 CCL5 HSPB1 ZNF117 PIEZO1 PDE9A LMNB1 PF4 ETS2 SFMBT1 PDE7B IKZF2 TBATA MAP3K8 H2AC13 RARG HCST SELP ROBO1 GPSM2 YWHAE C4orf46 HMGB1 ABCA2 NIBAN2 DCK CALD1 CBX7 LTBP1 ZNF516 CCL3 PLCL1 NDUFS5 IWS1 MLC1 LGALS3BP CD3D MELK HNRNPA1 ZNF606 WDHD1 DYNC2I2 UTRN RIMKLB PIK3R5 TOR4A CDC25A MYLK STOX1 CEP112 CRIP2 SLC1A5 LYSMD1 AXIN2 CYTH1 SPOPL WWP1 ERV3-1 REX1BD BCR CACNA2D2 TET1 HIF1A PSMB11 CPA5 LFNG AGBL5 CTHRC1 SLC43A1 TLE1 DAPK1 STAT1 ZFYVE28 S1PR5 BMPR1A BARD1 MAP10 HES4 SCAMP2 IL2RB ISG15 CCNDBP1 PLBD1 PALD1 BCCIP GSPT2 CKAP4 CD1A MTHFD1L CIITA NACC2 CCNE2 HOPX PYHIN1 CHRNA3 TMCO4 ZBTB16 ARHGAP18 ARHGDIA RGMB NINL WWC2 CD1E KLRG1 BLM CRTAP CCL4 RNF126 ZGRF1 AFAP1 B4GALT6 ITGB7 MCM7 KIF13B ARPP21 CEP41 FAS IMPDH2 ERVH48-1 TMEM64 ZC3H12C KLRB1 TUBA1A RIC3 EMILIN2 TBC1D5 ZNF154 NAGA CAMSAP2 GZMA ATP5MC1 LRRC1 TXNRD3 ZDBF2 HS1BP3 PLEKHG3 POFUT4 KIF18A ARHGAP25 PTPRJ MYO7A SCML1 ITPR3 ABLIM1 RAP2B NLRC5 CNNM3 SOX4 SIDT1 CMC1 GASK1B SAYSD1 RIN3 MBP MMP24OS MBOAT2 PMEPA1 ZDHHC15 CTSF SIPA1L2 WARS1 GAB3 GALNT7 TEX10 DOP1B SLC4A10 GRN MFGE8 SPACA9 S100A10 ADCY7 H3C12 AGPAT4 DST TMEM263 TSC22D4 SMO CARHSP1 C7 RSAD2 MT-ND6 ALDH5A1 GNA15 CCL19 FAAH ADCY9 CEP70 H4C6 RGS18 ENDOD1 KIF20A CCR9 MZB1 PDZD4 HABP4 S100A6 MVP AGPAT5 S100A11 KIF7 ABTB3 FRAT1 TBK1 INPP5D SVIL MYH10 GPR132 ZNF415 UBE2E2 ENC1 TK1 AJUBA KIAA1958 TPP1 CD244 PCNX3 GCAT TKTL1 GNG4 NUTF2 MATCAP1 ZNF462 PLCB1 PAK1 SORL1 SLC15A4 PHEX AP1AR JADE2 DEDD2 SLFN12L MAFF ADAM8 PTPRD PGM2L1 ATP2B4 RAD51AP1 ECT2 DSCC1 PRR3 B3GALT4 FGD4 H2AC14 SLC38A10 PLXNB2 LYN CEP170 DMWD IFI44 PLXNC1 BZW2 RASGEF1B GNB4 RHOQ CCRL2 ZNF518B FLNB PRAG1 ANXA1 IKZF4 SETBP1 PHACTR2 PLBD2 B3GNT7 H2AC12 ERN1 KRT19 MLLT11 ZFP36 IRAK1BP1 H1-0 USP46 HLA-DRB1 TCIRG1 TAL1 CD226 TMX4 OGFRL1 UBA2 NFATC3 HIPK3 HCK MS4A7 NRGN PPM1L NEMP1 THBS1 CDON PLEKHA5 NUSAP1 MTSS2 RAG1 CALML3 BAHCC1 MYOM2 LIMK1 SLCO3A1 PRDM11 KIF4A IGF2R ZBTB7B HBA1 CASP1 CXCR6 PIK3AP1 UPP1 MAGEH1 SUSD1 RPL22 GIMAP6 S100A12 VPS37B CORO7 TLR3 CDCA8 SIPA1 DCP2 DTL BRIP1 ABHD4 TXN FGR OSBPL5 CENPV COL24A1 TTC38 FCGR3A MINDY1 FERMT3 MCM4 PHGDH TREM1 NR4A3 ZNF233 MAP7 MYB ZBTB49 ELOVL4 SMC4 CGRRF1 AIG1 H2BC13 AFF2 H4C5 ANXA2 SLAMF6 OSBPL3 PSTPIP1 S100A4 TSHR FMNL1 NEGR1 SFXN2 MAL LDLRAD4 IQGAP2 CPSF3 TICRR ST6GALNAC6 EXO5 NR3C2 CAPN1 MTCL1 IFIT1 ZFPM1 VIPR2 DHRS3 DGKD HMGA1 GXYLT2 GALNT2 CDCA3 BLVRB H2BC14 STOM GNS JAKMIP1 SLC16A10 ITGA1 RTKN2 TOX PARP15 HPSE ARMCX1 PADI2 TNFSF14 USP6NL TRPV2 SPC24 OLA1 DGKQ CHST12 CDC14A E2F7 ENAH PRR5L ZNF394 DUSP5 DPY19L1 SLIT3 ZBED11 IRF5 SNRPF HMGB2 ARHGAP32 PRMT2IP AKAP19 KIF18B PREX1 GAPDH FCHSD1 SPDL1 TTC12 ZNF660 CDK2AP1 KLRF1 NCAM1 KMT2A DLGAP5 HSDL1 PABPC4L FZD6 ACTN4 NIFK MSH6 TOP2A PTPN12 EMP3 NUDCD2 XXYLT1 CRYBG3 COX6C ACOT13 HLA-F ANK1 MAGED1 RASA3 KIF24 PYGL PRXL2C CISD3 TP53INP1 CDCA7 LRRC4 NT5DC3 ENPP2 FXYD5 FOXK1 PCLAF LIFR USP18 ACADM CDC7 GPR183 TCFL5 PRPS2 MFAP3L CYBA E2F1 GNAQ DNAJB5 SLAMF7 UCP2 PILRA MME ZFHX3 CRYBG1 TXNRD2 NLGN4X LXN SLC4A8 TMEM160 RTRAF MFAP4 STAG3 LZTS1 SYNE1 PCNA HIRIP3 IL18R1 FCER1G NAT14 ACSL6 PHLDB2 SCART1 CLN5 TRADD CXCL12 IMPDH1 FHL3 DACH1 PLXDC2 FLT1 NEK2 ABTB1 CRIP1 CD300LF ASF1B FBLN2 TSHZ1 MAOB GPC3 CAMK4 AXIN1 PTPRS TXLNB KMT2D CHML RXRA GAB2 SH2D2A CCDC141 AGAP1 IQGAP3 CDKN2D ATN1 PPP1R9B DMAC1 ACSL5 MCTS1 AK6 PNMA8A FGL2 CDC20 FHOD1 CASP3 BHLHE40 MYO1F PNPO CIP2A ZNF492 EFNA1 KLF4 FRMD6 PRC1 CDH1 PTGS2 PLCH1 CEP57L1 CRACR2A CALM1 MAP3K14 RRM2 TIRAP EPPK1 TRAIP ZNF142 PTGFRN PRR11 CCNB1 TLR2 MYO5C LDLR NUP210 ITGAM GTSE1 PDXK CCR5 GALC KIF26B PTPRK KIF2C VCL MRC2 NDC80 PAM LRRC25 SCPEP1 VASH2 H4C13 LILRA5 EXOSC8 PELO EPHB6 JAM3 STK10 DCN CACNA1I CD58 RNF130 PPP2R2B TNNT3 AMDHD2 TBC1D9 TFRC MAP2K3 TTC16 CKAP2L MTF2 LRP1 CERS6 VASP STK17A PLOD3 NDST3 NKD1 PLEKHA1 VPS13C IL18RAP MAF NSD2 HDAC9 TXNIP CDK6 CD22 TGFBI FIGNL1 BTD NUCB2 CCL25 HASPIN MAP3K5 PPFIBP1 CDKN3 TTC39C ZSCAN2 RHNO1 GCNT4 KCNMB4 ALDH7A1 ITM2C TROAP ELF4 SIDT2 LRRN3 NOPCHAP1 SYVN1 MCOLN2 BST1 TBC1D25 ZNF382 TRO ESRRA DUT CTSA TSPO ITGA5 SQSTM1 PEX5L LYRM7 TIMM13 HAVCR2 ITGB1 PRL RUNX2 AK5 STMN3 GIMAP8 KLHL23 ZBTB38 TLR4 ANLN BRCA2 STK40 RPL22L1 NPC1 FAM117A PRKAR2B NBPF15 TLR8 MTUS1 RAB9A TRANK1 FUCA2 TM7SF2 CFLAR CD320 JUP CD163 HLA-B PLEKHO2 ZNF831 KAT2B CCR1 MRPL10 DPEP2 TPRKB HEG1 ZNF135 PLPP3 NDFIP2 ANKRD50 GSAP ZNG1B CCNI2 ID3 PDCL3 SLC75A1 ING2 CLSPN CD63 PCBP3 CCDC171 SIK3 LCT CTSV ELFN2 H3C3 ELOVL6 TGFB1 RNF214 SELENOP CENPW MYBL1 ZNF439 ADGRG1 COL5A3 ERBB2 TDG DOCK9 ASIC1 TNFRSF10B SPON1 TMEM140 AGTRAP RAB27B ADGRA3 FCRL6 HLA-DPB1 CCDC142 TRAM2 RASSF1 S100A14 BRCA1 RWDD4 CKAP2 CD38 NBEAL2 P2RY14 PRAM1 IL18BP LRP12 USP44 CAMKK1 PTK7 APLP2 GZMB STAB1 DNAJC1 STX7 HK3 SIRPA AGO4 ZDHHC18 EOMES TUSC3 CPXM1 SGO1 ABI3 UMODL1 DZIP3 CBX1 VSIG1 AGTPBP1 AK9 NDNF ZNF84 NFAM1 HERC3 SUV39H2 MYO7B ITPRIPL2 BRI3 GNLY ARMCX5 SLC20A1 TNC RCC1 ZNF776 CYB561 SRGAP3 WBP4 MT-CO3 ESD TASP1 CD36 DCHS1 SLC35C1 PDGFD H2AC8 TSPYL5 CLEC7A CHN2 SETMAR ARHGEF11 HDIP1 E2F2 H3C2 FGFBP2 SELENOM AIF1 SLC11A1 RAB11FIP4 STING1 SAMHD1 SELPLG PCDH10 H2BC18 CX3CR1 THEM4 ZNF730 LRRN1 PLTP ARHGAP11A SPAG5 ZBP1 ZBED2 IQSEC1 TRIM16 SDF2L1 ZNF711 DSP RNF166 RAG2 METAP2 AURKB CNN3 PIM1 FCAR SMS PLCH2 SQLE GPD1L LRP10 OSBPL7 ABCA1 IGF2BP3 CBFA2T3 MIF POM121C BEND5 POLR2A KNSTRN ATP1A1 RPP40 SALL2 IL6R LRRK1 SLC25A30 ANK3 SH2B3 PTPN23 NBEA PPARD CISH PLCB4 GINS1 TMEM14B HIP1 DNPH1 SH3BP5 ZNF185 SARM1 NFIL3 MTSS1 PRNP TTL COPG2 KLF2 SUOX PTAFR PRKX SNRPE IFNGR1 BEX4 PAWR AIFM1 P2RY1 TCAIM GZMH FSCN1 BUB1B EXTL3 MAST3 ARHGEF40 ACVR2B DHRS7 KYNU ZIK1 RARA PANK1 ARL4C GSTCD CTDSP1 DTD1 SLC25A5 SEL1L3 PCSK5 SUSD4 IER2 SRGN SSH1 BCL9L LPGAT1 CHST7 LRRC20 PTGS1 TNFRSF9 SYNE2 KMT2B RGS1 CASZ1 ZNF138 RALGDS PATL2 HACD3 AP5B1 PRF1 MCM5 MOB1B CST7 RGPD2 PTGDR PRSS23 GOLGA7B DENND4B LIMS2 H4C9 PIP5K1C ANP32B CD300E COLQ DUSP1 NHSL2 STK38 DSG2 GIMAP4 SLC15A3 LRRC2 ZNF682 THEMIS2 GMNN LILRB1 RNPEPL1 CPNE7 PPM1H CDC14B PCNX1 PRKAR2A CLGN TIGIT GFOD1 MND1 CCDC88C MYL6B PXN CALN1 ASL GPC2 APAF1 BUB1 SNAPC1 VEZT SMAD1 ACBD7 NME1 GABARAPL1 RUBCN CLOCK PRDM1 ATG2A BORCS6 GPRASP2 OTUD7B CTSW PLK1 CIDEB PPP1R14B SPTA1 TMEM71 SFXN3 CAMK1 STK38L PTPN18 CXCL8 GDPD5 FGD6 ITGAL CPD DBN1 RHBDF2 GYG1 PLAUR MPEG1 TFDP1 HJURP TPX2 SAC3D1 PLCG2 AURKA ZBTB10 H2BC17 STON2 RABGGTA GIMAP5 RUBCNL NPRL3 MACF1 ORC1 POU2F2 ICOS STMN1 ITGB3 MCM10 TIMP1 NREP CD2AP MGAT2 CTBP2 SMIM30 UHRF1 PLCL2 COMMD5 COL4A1 TENM1 DLG4 H2BC12L NCR1 DUSP2 RPS6KA4 SH2D1B ATG16L2 C11orf21 DOCK1 RGS16 COL6A3 MPC2 HELZ2 RBBP8 MCM2 RRM1 H4C3 DAB2 AHCY GMIP GPSM1 ITGAX TMEM109 PRSS16 FHIT CDC25B CD82 SPRY1 CCDC85B TIA1 ZNF487 TMEM127 RFC3 VSIR ST3GAL4 PARP8 ZNF738 RRAGD ZRANB3 ZNF667 GATA3 CASP8 SELENOH CA5B TMEM62 SGO2 SPRYD3 TNFRSF21 ADGRE5 SIRT7 ZNF483 SCCPDH GPR65 ARHGAP26 SDCCAG8 AQP9 FKBP4 MICB CPQ USP28 BICRAL KNL1 TRAT1 NR1D2 RMI2 OLFM2 SLC52A2 MVD PHKA1 FANCI ATP5MF PNPT1 PDIK1L MRPL57 IFT25 TEX30 TIPIN PKIA FNBP1L PPP3CC MACC1 KIF23 ERCC6L STAT4 CTSS PLS3 NDUFS6 H4C4 CENPI CSF2RA TMEM203 DRAP1 FAT1 SLFN13 RGS19 ERG FUT8 ZNF713 AGAP3 CENPU EIF4E3 ZNF608 PTPRM LILRB2 PLIN3 PAIP1 WIPI1 BCL7A CARMIL1 SKAP2 SLCO4C1 TTC22 PLXDC1 CCDC14 HBA2 WDR81 CENPH DOK2 CSF2RB LYPD3 DSEL TUBB ZNF827 KIF21A CDT1 ZNF574 H3C7 IFT80 SLC2A6 WDR37 ADGRG5 NEK6 PRDM8 TPK1 AMOTL1 HDAC2 IRAK2 GPR55 TYMS DPPA4 YPEL1 FBXO6 PAFAH1B3 NFKBIZ ETV5 TLNRD1 ERI2 WASF1 EPDR1 FAM43A SPI1 ANPEP PRMT5 SNX18 EFHD2 HLA-E LITAF MICAL3 EPG5 ITM2A TPRG1L CDCA5 MARCKSL1 RHPN1 TMED9 IDS TAF4B ZNF285 OCIAD2 HADH TMPPE CDC42EP3 ZNF43 JCHAIN COMMD3 RGPD1 DYNC2H1 BMAL2 KLHL6 H2BC9 UBE2C VCPIP1 TLN1 ATAD2 MECP2 RAB31 PLEKHM1 NCF2 BATF SLC31A2 FCER1A SLC35D2 RORA GUCY1A1 GCLM C12orf75 GGH NAB2 ABHD17A CSF1 CD5 NHERF1 NTRK3 FLNA FAM111B CEP85L CFAP418 DCTN6 CCDC77 ZNF319 DEPDC1 TMEM237 MEI1 GINS2 CBLB ZC3H8 TBC1D16 GNB2 CPA3 FBXL13 UNC93B1 RUFY3 SIRPG CLDN1 BTBD3 FKBP11 MYOF CALCRL ZBED5 LSR PPBP RELT PGAP3 CENPN SLC8A1 SMC2 TLR6 HMOX1 CCDC138 ZNF85 EPHA4 ZNF229 RFK NAAA MTA3 TMEM273 FRMD8 H4C8 LYRM4 TTN NCR3 CHEK1 TRIP6 FBXL15 TLN2 ARHGEF7 RBMS3 NDRG1 VIPR1 ARHGAP42 RIMS3 GK5 ATP8B4 MAP3K3 ARHGAP1 ITGB2 CEBPD APOL1 PNPLA6 CSF1R ZNF22 RACGAP1 ENTPD1 THYN1 MED15 FOXM1 ST3GAL6 LAMP3 TSPAN18 H2AC16 TEDC1 SOCS6 APOL3 PPP1R1C TAP1 BMP2K DTHD1 CCDC106 REXO5 TICAM1 DENR KCNAB2 SMURF2 RAB15 PRKCD RAB3D PPP2R5C CYRIA GALNT6 TMEM117 SLC26A11 SUN2 S100A9 LLGL2 C5AR1 GAS7 TIPRL HACD1 LIN9 KLRC1 MAP3K7CL SPON2 ADAM28 RGL4 TMEM214 MAGOH TCEA3 PARD3 ADAM15 KRT5 CARD11 FLYWCH1 N4BP2 EEPD1 RAPGEF1 MX1 CD40LG RBFOX2 COL17A1 TCEAL4 LZTFL1 TENT5C RIPOR1 B3GNT2 MYO1B NOSIP PARM1 BORCS5 SPECC1 PTPN14 RAB11FIP5 NASP C11orf71 KCNE3 ITPRIPL1 DRG1 HMG20B HPS6 SPC25 KIAA0513 VCAN TAGAP VAMP2 CEBPB HIPK2 TMPO ABI2 IGSF6 OPTN APBA2 GALNT3 BCAT1 DIAPH3 ZFTA DEPDC1B ZNF354A LRRCC1 ATP10A CPPED1 MAPK6 GCSH SMIM24 INTS13 TTK POLQ GBP4 LGALS1 H2BC3 NKD2 MCM6 DNM3 RNASEH2B EPOP JAZF1 STK33 KIFC1 C3orf52 NCAPG CYBB NAT9 COL1A2 ATP5PF KCTD7 SYNE3 MYLIP LMNA LSM3 CDCA7L ANXA4 H4C1 GLIPR2 SH3BGRL2 UTP11 TNFRSF1B PHC1 HBB ICAM2 PPAT HSPA4 LTBR OTUD1 B4GALT5 H1-5 XKR8 ZSCAN30 MRPL51 LRRK2 LSS SAMD3 PFKFB2 CBX3 PRXL2A CSF3R CDC45 MYEF2 BACH2 SPRED2 PCSK7 MTHFD2L ILDR2 RPA3 MLLT3 CA8 AP2A1 WHRN HYKK SAMD1 CTSZ PTTG1 RAPGEF5 SLC24A4 XCL1 S100A8 TBXAS1 MCTP2 TUBA1B MGAT1 SCN3A CD93 ILF2 CAPN15 EHD1 FPR1 FBN1 SESN2 KPNA2 NBDY PTCH1 MADD STX11 CYTH3 H3C8 ESPL1 TIPARP CHEK2 MPO SORD C1orf216 SHISAL2A SP140 ZDHHC9 ZDHHC14 MNDA RBIS SEMA4C LRFN3 TYROBP SPIN1 GHDC ZEB2 FAM53B PARVB RAD51 APOBEC3G B4GALT1 ARAP1 SLC7A7 CD14 BICDL1 TSPAN32 USP49 CCDC18 SERPINB6 TMEM14C SERPINE2 ZNF93 C1orf21 SATB1 C1orf162 MACROH2A1 SCAI ZNRF1 CDC42SE1 RAB27A EXO1 BIRC5 ZNF256 CKS2 CD109 H2AC21 PDE8A TFDP2 LRP5 GNG12
Column: 12864_2020_6755_MOESM2_ESM.xlsx-S7_CD8_TIvsBA-Supplementary_Table_S7
Caption: peripheral blood CD4+ and CD8+ T cells from adults were pooled from five individuals (**2**)  Additional File 2. Supplementary Tables

Paper: PMC7216358 (part 2 of 3)
